Paper: PMC11881058
Gene lists read by software from the paper's tables and supplementary files (Rummagene). Names were converted to human gene symbols, whatever the organism studied; row order is not kept.

Column: oyae113_suppl_supplementary_table_s1.pdf-0-Unnamed_0
Genes (5): KRAS TP53 NRAS KDM6A EGFR
